Paper: PMC6119347
Gene lists read by software from the paper's tables and supplementary files (Rummagene). Names were converted to human gene symbols, whatever the organism studied; row order is not kept.

Column: jmedgenet-2018-105319.nxml--UCSC_gene_content
Caption: total n=28, because two patients carried both a pathogenic and a likely pathogenic CNV (**table 2**)  Individuals with rolandic epilepsy (RE) and potentially pathogenic CNVsPTGER3ASH1L, ASH1L-AS1, MSTO2P, MSTO1, YY1AP1REG1A, REG1P, REG3A, CTNNA2ERBB4KCNIP4GRID2ACTBL2, PLK2, GAPT, RAB3C, PDE4DCSPP1, ARFGEF1CTNNA3NRG3DLG2GRIP1UNC13CSMAD3ASIC2, CCL2, CCL7, CCL11, CCL8, CCL13, CCL1, C17orf102, TMEM132EPTPRTSLITRK2, TMEM257
Genes (11): CTNNA3 DLG2 ERBB4 GRID2 GRIP1 KCNIP4 NRG3 PTGER3 PTPRT SMAD3 UNC13C
